Paper: PMC13705292
Gene lists read by software from the paper's tables and supplementary files (Rummagene). Names were converted to human gene symbols, whatever the organism studied; row order is not kept.

Column: v1.xml-Table_2-Code
Genes (6): PRB3 BAG6 C6orf47 CLIC1 PSMD1 GPANK1
